Paper: PMC11664450
Source: Rummagene, which extracts columns of genes from supplementary tables. Genes are given as human symbols even where the study used another organism, and not in the table's order.

Column: JDV-39-202.nxml-TABLE_2-Gene
Genes (5): LAMC2, LAMB3, LAMA3, COL7A1, COL17A1
